Source: Rummagene, which extracts columns of genes from supplementary tables. Genes are given as human symbols even where the study used another organism, and not in the table's order.

Genes (6): RPS6KC1 DHODH ATG2B ARHGAP12 VPS50 DNAI1
Column: gkw163.nxml--Gene
Caption: far in their natural exonic context showed use of the canonical register instead (Table **1**)  5′ss that unexpectedly show recognition by U1 via the canonical registerRPS6KC1DNAI1CCDC132DHODHARHGAP12ATG2B

Paper: PMC4856993
